Paper: PMC4063559
Source: Rummagene, which extracts columns of genes from supplementary tables. Genes are given as human symbols even where the study used another organism, and not in the table's order.

Column: v1.xml-Table_1-Receptor
Genes (17): CCR5, CCR7, CCR9, CD4, CD40, CD68, CD80, CD86, CXCR4, EIF2AK2, FLT3, IFIH1, IL3RA, LY75, RIGI, SELP, TNFRSF13B

Column: v1.xml-Table_1-Alt_name
Genes (20): CCR5, CCR7, CD4, CD40, CD68, CD80, CD86, CLEC4C, CXCR4, EIF2AK2, FLT3, IFIH1, IL3RA, ITGAE, ITGB2, LILRA4, LY75, RIGI, SELP, TNFRSF13B
